Paper: PMC9706707 (part 20 of 20)
Source: Rummagene, which extracts columns of genes from supplementary tables. Genes are given as human symbols even where the study used another organism, and not in the table's order.

Column: mmc8.xlsx-Sequence_conserved-Unnamed_4
Genes (998): RPS6KA3 NFIX AAMP FAM168A ELAVL1 ARHGAP26 KCTD7 RAB3C PRPF19 KCNK12 PLS3 CPEB4 PDK2 RIT1 METAP1 GRM7 RAB39B KPNA3 YIPF4 MID2 MED31 LRRC8C AHCYL1 CISD2 LAMTOR2 TRIM8 LMO1 PJVK FIGN DUSP6 NBEA RASGEF1B USP12 CNNM2 ELMOD1 XPO7 DCTN5 FYN TMEM39A KCTD10 MKLN1 SPTAN1 LIN54 S100A1 OTP FBXL20 ACVR1B MCRS1 DMAP1 AP2S1 ZDHHC17 SNAP25 CSNK2A2 PAIP2 ZBTB18 MTURN DAAM1 PCDH17 POLR2E SPG21 RBM14 CDK5R1 PRPF8 DNM1 FOXG1 ATP2B1 PCNA NOVA1 PSMD12 POU4F3 GLRB PPP2R5D DDX41 TLE1 PRMT8 MON2 RFX3 UNC50 PPP2R5A MYCBP2 SMARCB1 NRXN1 BRPF1 DVL3 STK3 VPS36 GRM4 PPP2R2A PBRM1 STMN2 NFYA AGFG1 HAND2 EIF3E SRI SMARCA5 TUBG1 PRKCB CA8 LRRC3B HDAC1 SMAD1 VSNL1 GRM2 TGFB2 PKNOX2 GTPBP2 MAP1LC3A TRIM3 NKIRAS2 PURA COPA COPS3 BTG1 THOC7 SSR3 CLP1 NR2E1 OSTF1 TRIM62 KLHL23 KCNA2 UBE2K TRNAU1AP TMEFF2 PGGT1B PFDN1 CALB1 GADD45A TAGLN3 IDE GALNT18 CNEP1R1 DPYSL5 CSTF1 PIP4K2A CLVS2 RAB2A UGDH TSN DOCK7 TRRAP GNE MB21D2 CNOT6L ZC4H2 PCMTD1 MAPK8 SF3A3 VPS45 RAB8A RYR2 SNX27 PSMC3 ROR1 HNRNPD AIDA GABBR2 LINGO1 PAQR3 GLRA3 ARL5A SUV39H1 EXT1 RIMKLB KIF2A ASF1A NCKAP1 WDR26 ATG101 BZW1 RND2 GNAI2 PSMD3 RNF121 CNOT7 TRPC4AP MEIS2 SV2A TENM3 TTC13 HOMER1 EXOC1 DYNC1H1 GPHN DOCK3 KLHL5 NMNAT2 TCF12 KPNA1 EIF4EBP2 RTF1 YY1 RAB10 RBM39 ARL4A TAF8 RFC3 PSMD4 ZRANB1 SSRP1 JMJD6 KBTBD2 PRKAA2 UBE2G2 ARHGAP35 SOX10 DIPK1A MRAS SOX5 TRAPPC4 JAZF1 KCNH5 DPF1 PELI2 HNRNPH3 HDGFL3 TNNC1 EFTUD2 ZNF148 RAB9B CBLN1 RASL10B MTOR PAF1 KCNJ6 STX5 LGI1 KLHL2 TBR1 NSF TADA2A PDK3 TRAPPC3 SLITRK1 ADGRL2 PHF6 RPRD1B IK TEAD1 SMG1 VCL CFL2 TMEM240 FRMD6 USP24 CPSF7 RAP2A SLC32A1 ATF2 PELI1 ACTC1 CRYAB MEST DDX5 ROMO1 MAPRE3 C2CD5 MIOS DPF3 INTS7 AP1M1 CDK2AP2 BABAM2 BMPR1B HNRNPLL CA10 RUVBL2 PITX1 SRSF11 KCTD4 ARHGAP5 PROX1 TCF21 TMEM63B SEPTIN7 STT3B MSN SEC63 U2SURP GIT1 PDS5A DNAJB5 ATP8A1 DNAJC7 SF3B1 PPP6C USP15 ZFAND5 OSR1 EHD2 JAKMIP2 RAB14 EPHA7 CYTH1 USP46 LRRTM2 RALA FAM78B RNF141 GPM6B C1QTNF7 RGS7BP FKBP1B ZBTB26 EIF4G2 POLR2H EIF3D TIA1 PDCD10 KIF5C SIN3A UBE2Z BZW2 MARK2 LRRTM3 GGPS1 SIX2 CLK3 ILF2 CDH10 OTUB1 YPEL2 TENM1 UBAP2L GALNT1 SRF SVOP DNAJC5 SESTD1 LHFPL4 RUNX1T1 ARPC5L MTREX SPSB1 CCDC6 GAPVD1 KLHL11 TM9SF3 RNF2 MSL2 ZMAT2 STUB1 EPHA4 HIPK1 LDB1 FGF9 SRSF1 CAMK1D PHF21A TAF13 ERI3 UBFD1 INTS14 WDR82 RAB8B NR4A2 GMEB1 NRF1 GLRA1 MID1 TRPC1 CNOT8 NFIA DRG2 GRIK2 ENO2 IPO7 HNRNPA0 TBC1D19 SAR1B PLPP4 PSMD6 IPO13 RAB33A FMNL3 TMEM184B PPP1CB DYRK2 RALGPS1 CREBL2 QKI GRIK3 NDEL1 CSRP2 TMEM170B ACVR1 SLC4A10 VAMP4 EIF3G ABI1 OGA TLE5 POLR3B RBM18 CRABP1 POLR3A TNKS2 CGGBP1 NXPH1 LIN7A NCBP1 ST8SIA5 TAX1BP3 SBDS DDX6 RAB40C CDH11 EMX2 SUPT6H FAM199X MACO1 MEX3A SATB2 PSMD2 SNTB2 PAX3 ARPC3 DLX3 USP7 PPP3CA CHST11 ERGIC1 ATP2C1 KIF5A NLGN3 EPHB2 VPS26A NCALD KDM1A NRBP1 EEF1A2 LHX8 SGCE FRS2 GATAD2B CACNG2 LUC7L3 HOXB9 RMND5A OGT CTNNB1 HYPK PSMA4 PTPRK MAPKAP1 CKS2 MAP2K6 INTS9 ZBTB20 VPS35 PPME1 PSMD1 MPPED2 STAT3 MAFG SCN3B MTA2 ZNF800 COPS4 HPCA PIK3C3 CDK6 ATAD1 KSR2 PALS1 CDK19 BRAF H2AZ2 FLOT2 PLCXD3 PTPN11 DYNLRB2 KLHL3 ACTN1 ILK GTF2A1 ACTN2 GABRA1 TAOK1 PAK1 GPR85 IGF2BP2 ACTR8 ZNF207 KCNJ3 GRID2 PRKAB2 PRKCI HECTD1 YTHDF2 PAK3 CCNL1 ANO4 LSM8 LSM4 KCTD21 PHB1 ACTR1A DMC1 SMAD5 RRM1 RALB SLC8A2 PID1 MNAT1 TFDP2 TRAPPC13 ABLIM3 CDC42SE2 TFCP2 CNN1 CPSF3 MAP2K4 LAPTM4A POLR2B FAM76B FAF2 NR2F6 SPPL3 THOC3 LZIC ARMH3 ST8SIA2 INTS3 CPSF4 TLN1 ACTR3 RAB1A MSANTD2 ACVR2A FAM76A SGF29 TUBGCP4 ERC2 YWHAB KCNJ8 RAB5A PPP2R3C TAGLN LMX1B TEAD3 MLST8 LHX1 SESN3 WDTC1 MAB21L1 KCNMB4 GMFB GIPC1 WDR48 RHOT1 RAC1 PLP1 CNOT9 SUPT4H1 CAND1 SRGAP3 FAR1 MSI1 PSMA3 WNT1 ANAPC7 CACNA2D3 RAE1 CNKSR2 ZER1 DDX23 ARMC1 GADD45B LRRC4C KLHL10 HIKESHI UGCG ARRDC3 OGDH ALDH1A2 CORO2B HACD2 AP3M1 PUF60 WNT11 CELF3 STAG2 MED11 TRA2B KPNA6 ITPR1 KCTD6 KDM2A AHCYL2 PARVA EGR3 C9orf72 CBFB GNAI3 CORO1C EPHB1 GNAO1 SMNDC1 CTDSP1 CPLX2 FEM1B GJB1 KAT7 KCTD16 SUDS3 ATP6V0D1 AP1G1 KIRREL3 ING3 MYL9 RICTOR NRAS SF3B3 MOB3B TLK2 GNPNAT1 EZH1 JDP2 BRINP3 IFT20 HDAC2 SIX1 CTXN2 PPP2R5E QRICH1 SCN8A ZFP36L1 NAPA SEC23A SMAD3 EIF1B PSMC1 DHX15 ASB7 TRAPPC6B UPF1 STRIP1 CDC40 PPP3CB NAA35 HAPSTR1 DIP2B GABPB1 DSTN SPRYD7 CYFIP2 CYTH3 RALGPS2 RPE65 EED PHF5A CPSF2 AMMECR1 ENC1 DPYSL2 PSMB2 CUL5 WNT3 AGO4 CUL2 NFIB RAD51 GLRA2 TRPC7 PICALM FAM219A CDC27 KCNS2 MAX ANKRD28 SMC3 PSMA5 UBA3 SEC61A1 ATP8B2 AGO2 DDX17 BMP4 MSL1 POLR2C SEPHS1 SMURF2 RAP2B PDE6D RTCB PPP4R3A GRIA1 RUNX1 VWC2L DCAF7 BRINP1 KCTD9 DERL2 FBXO11 SUFU TANC2 PRPF3 HOXD10 IPO5 PORCN ACLY COPB1 SLC6A7 SMARCD1 KLHL15 SLIT2 TIMP3 PI4KB CSTF3 SEPTIN11 SLC71A1 TNKS TMEM127 C9orf78 PAX2 ZMYND11 PPP1CA DLG1 EIF5A2 TMEM47 DHX40 DIRAS1 CACNB1 TMEM98 TLE3 S100A10 NPR2 NTN1 ST8SIA4 GABARAPL2 APH1A FAXC DYNC1I2 PAFAH1B2 SNX17 KHDRBS1 UBASH3B TRIB2 BCAS3 GJD2 ABHD2 SNW1 HOXB6 HES1 KDELR2 ACTA2 PSMC2 UBTD1 GOLGA7 PRADC1 MBTD1 CNOT2 ATP6V1A PIAS3 FZD2 TMEM101 UBLCP1 NEUROD6 PGM5 PRKAA1 OAZ2 GRIA2 COPS7A ABCF3 DLX1 FGF18 MTF2 PSMC5 TNPO3 SNRNP40 CACNG3 CFAP20 DYNLL2 KLHL28 SLC35A3 RNF20 CHIC2 RBBP5 PHYHIPL GABRG2 SST MOB3C KAT2A ARPC5 KCNIP2 RAB3A SAR1A CSE1L TBPL1 BARHL1 LAMTOR3 RAB39A MBNL1 FNBP1L ISL2 STXBP6 ARL3 DAZAP1 TLN2 CDC73 PDS5B RYBP GSK3B EIF3L ATP6V1C1 PTBP2 CHMP2A DERL1 KPNA4 PATZ1 PCBD1 KLHL24 RUVBL1 SRSF3 AGO1 UBR5 SYT1 VASH2 POLR2I SRC VSTM2L PRKCE SHOC2 CACNG7 FGF16 RBM22 RIC8B ANAPC16 HSPA9 HPCAL4 BICD1 GRID1 LIN7C YAF2 SOX6 POLR2F RABGAP1 GRIA4 RBBP7 DDB1 SMARCA4 TLE4 RNF122 PTP4A2 RAB30 KPNB1 GABRA2 KLHL20 KLHDC10 PPTC7 FERMT2 KIF3A ASB8 MAD2L2 DUSP14 INTS6 CNOT1 TOMM40L CLTC WDR13 MAU2 GFPT1 PGPEP1 HAT1 TADA3 ANKRD46 EVI5L NAA15 TSPAN12 PHYHIP TBX20 IGF2BP1 GABARAPL1 CLIC4 ZMIZ1 TNPO1 STK38L GLYR1 VEZF1 PTCHD1 ATP6V1B2 RAB35 CELF1 RAB22A PIM1 ARMC8 PPM1L DIPK2A CTCF PUM1 GTF2H5 ARF6 DPP8 ATP2A2 TAFA2 PANK3 RDX GNA11 PUM2 SMARCD2 PSMB3 CNIH3 RCOR3 UBE2Q1 ISL1 RSRC2 TIAL1 EMC3 RND1 DES KCNMA1 TRPC5 GABPA DDX46 VPS39 SF3A1 CAB39 PRRX1 CASK XPOT CABP7 DESI2 METTL9 CSDE1 INIP HDAC3 CLK2 DYRK1A NDST1 PSMD7 ARL5B NR2C2 SPRYD3 TMEM263 NALCN CSMD3 DPYSL3 MAPK14 ACTL6A GABRB2 STK26 DR1 LHFPL5 PDAP1 C1QL4 MAP2K1 AKTIP ARGLU1 EXOC6B CDK9 CHMP2B GOLGA7B NR2F1 RDH10 SEPTIN8 FEN1 POLR2D VANGL2 VIM ONECUT1 HOXB5 NKX2-2 TP63 ELAVL2 RPRM AKT2 LIN9 MAPK1 LRP6 ALDOC FLOT1 KCNJ2 GNAI1 CDK14 ZNF143 GNB4 CREB1 HMBOX1 ATXN7L3 PHB2 UCK2 TMEM50B HNRNPU YEATS4 PRPF4 SCAI RAC3 ARFGEF1 KCNIP4 CADM1 NAPB PPP1R8 KIFAP3 FRMD5 AP3M2 KCND3
